Paper: PMC12707353
Source: Rummagene, which extracts columns of genes from supplementary tables. Genes are given as human symbols even where the study used another organism, and not in the table's order.

Column: ANIE-64-e202520260-s002.pdf-12-Unnamed_0; ANIE-64-e202520260-s002.pdf-14-Unnamed_0; ANIE-64-e202520260-s002.pdf-16-Unnamed_0
Genes (8): BBS9, C12orf57, C3, C4A, C7, PLAC8, POLR3H, SUPT20H
